Source: Rummagene, which extracts columns of genes from supplementary tables. Genes are given as human symbols even where the study used another organism, and not in the table's order.

Genes (13): ACAN, HAPLN1, MMP16, ADAMTS6, SPAM1, MMP24, VCAN, LUM, SPOCK3, ADAMTS1, MMP25, SPON1, P3H1
Column: v1.xml-Table_1-Gene_symbol

Paper: PMC4447499
